Gene lists read by software from the paper's tables and supplementary files (Rummagene). Names were converted to human gene symbols, whatever the organism studied; row order is not kept.

Genes (179): ACSL1, ACSM2B, ADAM12, ADCYAP1, ADRB1, ALOX12, ALPI, APOBEC3A, ARAP3, AREG, ARID5A, ARRB2, ATP8B4, AZGP1, B3GALT1, BEST3, C1QA, C8orf48, CAB39L, CAMK1, CATSPERZ, CCDC85A, CCL13, CCL2, CCR1, CD209, CD300C, CD300E, CD40LG, CD70, CDH7, CECR2, CERKL, CFAP92, CHI3L1, CHN2, CHRNA7, CILP, CITED1, CLEC10A, CLMB, CMKLR1, COL9A3, COLEC12, CTSZ, CXCL12, CYP27B1, CYTH4, DCHS2, DKK1, DPYSL2, DUOX1, EFCAB10, EGFR, EMP3, ERC2, ESPNL, ETV1, F3, FAM110D, FAT1, FCGR2A, FCGR2B, FCGR2C, FCN1, FCRLB, FGF2, FHL3, FMNL3, FOLR2, FOSL1, FZD2, GIMAP8, GKN2, GLRA2, GNAZ, GOLGA8K, GPR141, GPR176, GPRC5A, GRAP, GREB1L, GXYLT2, HAS3, HCK, HEPHL1, HLX, HOXD1, HOXD3, HOXD4, HOXD8, HTR2A, IL1RAPL1, ISM1, ITGA6, KCTD7, KIT, KITLG, KLHL35, KRT16, LAIR1, LAT2, LGSN, LILRB1, LOXL3, LPA, LPCAT2, LRRC25, LYVE1, MBIP, MET, MGARP, MMRN1, MRC1, MSRB3, MT1H, NAV3, NGFR, NLRC4, NLRP11, NOD2, NPL, NWD2, OLFML2B, P2RX7, P3H2, PBX3, PDCD1LG2, PDZRN3, PIK3R6, PLA2G2F, PLAGL1, PLEKHO2, PLXND1, POTEC, PPM1M, PRKCH, PRRG1, PRSS21, PTGIS, PTPRK, RADX, RASA3, RASGRP4, RRAD, RTN1, SEMA3D, SFRP1, SH2D3C, SIGLEC12, SLC35F3, SLC6A14, SNAI3, SNN, SPHK1, SPI1, SRGAP2, TAGLN, TDRD1, TDRD12, TESMIN, TFAP2C, TFF2, TFR2, TGFB1I1, TIGAR, TM4SF4, TMC1, TMEM273, TMPRSS11E, TRIM58, TUBA1A, VAV1, VGF, VSIG4, WIPF3, WNT16, WT1, ZNF347
Column: supplementarytable1_ddae124.xlsx-Sheet1-Unnamed_6

Genes (14): AJAP1, CLDN1, COL6A6, CWC25, DSC3, GPC3, GPNMB, GZMH, HBG2, HP, LRP2, MMP3, PLVAP, SAG
Column: supplementarytable3_ddae124.xlsx-Sheet1-Unnamed_6

Genes (173): ABCG2, ACTR6, ACYP1, ADAM29, ADGB, AFF2, AK7, AKAP8L, ANK2, ANKHD1, ANKHD1-EIF4EBP3, ANKS6, ANXA1, ASB10, ATAD2B, ATE1, BAIAP2L1, BAZ1A, BLTP3A, BMS1, BRAF, BRIP1, C3, C6orf89, CAMSAP2, CD200R1, CDC42BPB, CDCA5, CFAP251, CHADL, CHD4, CHIC1, CHRM2, CHRNA2, CNGA2, COL4A6, CYREN, DENND4A, DIPK1A, DLEC1, DMKN, DMRTB1, DMXL1, DNAH3, DRC7, EBPL, EHD2, EHD3, EIF4ENIF1, ENOX1, EPHA10, EPHA3, F2, F5, FAM110A, FANCI, FDFT1, GAP43, GPR68, GTPBP6, HASPIN, HCFC2, HNF1A, HOXA3, IGSF3, IGSF8, ITPKB, KALRN, KBTBD13, KCNA5, KCND2, KCNJ16, KCNV2, KIF13B, KIF26B, KRT12, KRT78, LAMC3, LDLRAD4, LPL, LRP2, MAN2A2, MAZ, MECOM, MEFV, MFHAS1, MIB2, MIS18BP1, MRRF, MUC1, MYO10, MYRFL, NAB2, NEDD1, NFATC2, NLRP12, NOP56, NPHP3, NPHS1, NRXN1, NUP155, NUP58, PAAF1, PALLD, PALM2AKAP2, PATL1, PBK, PCDH12, PDZD4, PIK3CA, PNN, PPARGC1B, PPP3CB, PRR11, PRSS53, RABEPK, RALGAPA1, RAP1GAP2, RBM6, RFTN1, RNF146, RNF44, RRBP1, RTL1, SCARF2, SCN4A, SDR39U1, SEC31A, SFRP5, SLC12A8, SLC12A9, SLC16A10, SLC17A2, SLC26A1, SLC27A5, SLC35A4, SLC6A6, SLCO1B3-SLCO1B7, SOX5, SPECC1, SPHK2, SRCIN1, SRFBP1, STX8, TARDBP, TAS1R1, TBC1D9B, TEKT3, TGIF1, TMED6, TMTC2, TNFAIP2, TOP3B, TRAPPC10, TRPM2, TRPM5, TTC16, TTC6, TTLL10, TTLL13, TTLL9, TUT4, USP42, VAMP1, VWF, WBP1, WDR81, YIPF1, ZBTB48, ZFC3H1, ZNF395, ZNF578, ZNF746
Column: supplementarytable5_ddae124.xlsx-Sheet1-Unnamed_1

Paper: PMC11540923
